Gene lists read by software from the paper's tables and supplementary files (Rummagene). Names were converted to human gene symbols, whatever the organism studied; row order is not kept.

Genes (61): DNAL1, RSKR, TAF13, SLC2A3, POLR2B, DNAJC8, TCEAL9, SLC35F2, SIAH1, RPL22, NANOGNB, RPL11, NSA2, LDHB, RPS27A, ZNF878, TIMM17A, MYL6, DDIAS, ATP5MK, LDHA, RPL24, TPRKB, RPL6, H2AZ1, ZNF679, ZSCAN4, RNF11, ELOC, CUL2, H3-3B, ARGFX, SET, PDCD11, ZNF280A, MRPS18C, DDX21, RPF2, C1orf122, SAR1A, RPS26, RPL39, PFDN5, PRDX1, RPS18, TMCO1, RPL31, RPL23, TAF7, RPS7, GTPBP4, RPL41, KHDC1L, PRKN, MATR3, DPRX, F11R, RPL9, POMP, NOP10, ARPP19
Column: 41598_2019_44882_MOESM4_ESM.xlsx-MEME-Associated_gene
Caption: and highly similar sites were found in additional 19 promoters (Fig. 1b and File **S1**)  File S1

Genes (76): RNF11, RPL24, CYCS, RPL31, RPL41, NANOGNB, DPH3, GTPBP4, RPS18, SNRPD2, GJA1, RPL34, POMP, ZNF878, MYL6, POLR2B, ARPP19, TAF7, TMCO1, TIMM10, PFDN5, DNAJC8, RPS29, EIF3K, C1orf122, KHDC1L, RPL39, NUCLEOLIN, H2AZ1, SLIRP, MATR3, DPRX, TIMM17A, PRDX1, RSKR, PRKN, RPL9, RPL23, DNAL1, PDCD11, RPL22, SET, ZNF280A, TAF13, DDIAS, NDUFA1, SLC2A3, ZSCAN4, LDHB, CUL2, TCEAL9, SIAH1, ARGFX, RPL6, ZNF679, MED6, LDHA, RPL11, LIAS, DDX21, NSA2, H3-3B, RPL21, ELOC, C1D, RPS27A, SLC35F2, ATP5MK, MRPS18C, RPF2, RPS26, TPRKB, RPS7, NOP10, SAR1A, F11R
Column: 41598_2019_44882_MOESM4_ESM.xlsx-MAST-Associated_gene
Caption: and highly similar sites were found in additional 19 promoters (Fig. 1b and File **S1**)  File S1

Genes (72): C1orf122, MYL6, RPL9, GJA1, SLIRP, NSA2, RPL11, RPS26, F11R, NOP10, PDCD11, PRKN, RPL22, DDX21, SLC2A3, TCEAL9, ARGFX, SAR1A, RPL23, NANOGNB, RPL24, DPRX, MATR3, POMP, ATP5MK, RPL6, ZNF878, TMCO1, LDHA, DPH3, RPS27A, ZNF679, RSKR, GTPBP4, TIMM17A, EIF3K, RPL31, PFDN5, TAF7, H2AZ1, ZNF280A, H3-3B, DNAJC8, ELOC, NUCLEOLIN, CYCS, TPRKB, DDIAS, RPL34, RPF2, RPL21, SIAH1, SLC35F2, RPL39, RPS18, LDHB, ARPP19, SET, TIMM10, POLR2B, NDUFA1, CUL2, DNAL1, KHDC1L, RNF11, MED6, TAF13, RPL41, MRPS18C, RPS7, PRDX1, ZSCAN4
Column: 41598_2019_44882_MOESM4_ESM.xlsx-AluJSY-Associated_gene
Caption: and highly similar sites were found in additional 19 promoters (Fig. 1b and File **S1**)  File S1

Paper: PMC6557853
